Paper: PMC9751428
Source: Rummagene, which extracts columns of genes from supplementary tables. Genes are given as human symbols even where the study used another organism, and not in the table's order.

Column: DataSheet3.xlsx-Sheet1-Supplemental_Table_3
Caption: Click here for additional data file
Genes (8): ATF3, IL6, JUN, IFIT1, IFIT2, PPP1R15A, NUAK2, PTX3
